Paper: PMC9359627
Gene lists read by software from the paper's tables and supplementary files (Rummagene). Names were converted to human gene symbols, whatever the organism studied; row order is not kept.

Column: NIHMS1756310-supplement-Supplementary_Table_S3.xlsx-Target_genes-Unnamed_0
Caption: these, 249 downregulated genes and 270 upregulated genes were shared in groups (Fig. 6H, **Table S3**)
Genes (245): ADAM22, ADRA2A, AFAP1L2, AFF3, AFG2A, ALG10, ALG10B, ALPL, APAF1, AR, ARHGEF37, ARL6IP6, ARMCX4, ARSG, ATG16L2, ATG4C, ATM, AUTS2, BARD1, BCL2, BLM, BORA, C17orf58, C5orf34, CADM1, CAMK4, CASP8AP2, CCNF, CDCA2, CDH23, CDH6, CDK5RAP2, CDKN3, CDT1, CENPA, CENPF, CENPP, CENPQ, CGGBP1, CHAC2, CHDH, CHL1, CHRNA5, CIT, CKAP2L, CKS2, CLMN, CLN6, CLSTN2, CNKSR2, CPLX2, CPNE7, CXCL13, DCK, DCP2, DEPDC1, DHFR, DHRS2, DLGAP1, DSEL, E2F1, E2F7, E2F8, EDA, ELMOD2, ELOVL6, EPHA6, FAM110B, FAM120C, FAM76B, FAM81A, FANCA, FANCC, FANCD2, FIGNL1, FKBP5, G2E3, GABRQ, GDNF, GFI1, GHR, GINS1, GINS2, GINS3, GJA1, GNAZ, GPAM, GRIN1, H1-0, HAUS8, HENMT1, HILPDA, HMGN5, HYLS1, ICAM3, IGF1, IMPA2, INPP4B, IQGAP3, ITGB3BP, KATNAL1, KCNMA1, KCNQ5, KCTD15, KIF4A, KIFC1, KLF15, KREMEN2, LBR, LIFR, LIN9, LMNB1, LRRCC1, MACF1, MAD2L1, MBOAT2, MCCC2, MDFIC, MED12L, MELK, METTL21A, MID1, MIS18A, MIS18BP1, MKI67, MLH1, MNS1, MSH2, MTBP, MTHFD1, MYBL1, NALF2, NCAPD3, NCAPG2, NCAPH, NDC1, NDN, NES, NEURL1B, NKX3-1, NMU, NRARP, NREP, NT5M, NUCKS1, ORC1, PAIP2B, PCNT, PDE3B, PEG3, PEX5L, PHF21B, PIM1, PLK4, POC1A, POLA1, POLA2, POLQ, PPARGC1B, PPM1E, PRIM2, PRLR, PRPH, PSIP1, PTCH1, PTER, PTMA, PTPRN2, PUS7, RAB27A, RAB39A, RAB3IP, RACGAP1, RAD51B, RAD54B, RAD54L, RAP2A, RARB, RASSF3, RBL1, RBMX, RFC3, RFC4, RFX2, RIBC2, RPA1, RRM1, RUMY1, RUMY2, RUMY3, SACK1D, SDK1, SKA1, SKA3, SLC16A7, SLC35B4, SLC45A3, SLC6A15, SLFN11, SLITRK1, SMC1B, SMYD4, SORBS1, SOX4, SPATA13, SPIN4, SRGAP2, STAG1, STARD8, STX2, SYNE2, SYNPO2, TBC1D32, TCF4, TENM1, THAP5, THNSL1, TMEM143, TMEM178B, TMEM209, TRIP13, TTF2, TUBGCP5, UGT8, USP13, VASH2, WIPF3, XRCC2, XRCC3, ZBTB10, ZBTB14, ZNF257, ZNF326, ZNF367, ZNF43, ZNF566, ZNF695, ZNF729, ZNF736, ZNF789, ZNF85, ZNF93, ZNF98, ZRANB3, ZWINT

Column: NIHMS1756310-supplement-Supplementary_Table_S3.xlsx-Target_genes-Unnamed_1
Caption: these, 249 downregulated genes and 270 upregulated genes were shared in groups (Fig. 6H, **Table S3**)
Genes (263): ABCA1, ABCB1, ABCG2, ABTB1, ACAA1, ACER2, ACHE, ACOT11, ACOX3, ADAMTS6, AGR2, AGTR1, AHNAK2, AHR, AKIRIN1, ALDH1A3, AMPD3, ANTXR2, ANXA2, ANXA3, APOD, ARFGAP3, ARHGAP32, ARHGAP42, ARHGEF3, ARL4A, ARRDC1, ARSJ, ASPHD2, ATF3, ATOSB, ATP1B1, ATP6V0E1, AVPI1, BAK1, BAMBI, BCL2L14, BIRC3, BNIPL, BSDC1, C2orf42, CAV1, CAV2, CCNYL1, CD55, CDH12, CDKN1B, CDKN2B, CEACAM1, CEACAM6, CFTR, CHODL, CLDN1, CLDN4, CMTM3, COMMD1, CPED1, CPM, CPQ, CREB5, CREBL2, CSGALNACT1, CYP1A1, CYTH1, DENND3, DLGAP4, DNAH11, DNAJB4, DST, DUSP10, DUSP18, DUSP4, DUSP5, DYNC1I1, EDA2R, EEPD1, EGR1, EHD1, ELF3, ELK3, ENPP5, EPAS1, EPHA1, EPHA2, EPHA5, EPHA7, ERRFI1, ETS2, ETV1, ETV5, FAM110C, FGF2, FLRT3, FNIP2, FURIN, FXYD4, GADD45A, GALNT3, GCNT3, GIPR, GLRA3, GOLT1A, GPR35, GPSM3, GRHL3, GRM3, HLA-C, HOPX, HOXA1, IFRD1, IGFBP7, IL6R, IRAK2, ITGA6, ITGB4, JMJD1C, KIAA1217, KIF13B, KITLG, KLF4, KLF5, KLHL1, KLHL13, KRT8, LAMC2, LGALS4, LHFPL2, LIPG, LIPH, LMO7, LNX1, LPAR6, LRFN5, LRP10, LRRC4C, LRRC7, MAN1A1, MAN2B1, MAP2K3, MAP3K14, MAPKAPK3, MEF2D, MET, MFGE8, MFSD6, MISP, MSRB3, MST1R, MUC12, MYO1B, NAALADL2, NBEA, NENF, NEU1, NEXN, NIPAL1, NPAS2, NR4A2, NR4A3, NRP1, OCIAD2, OSGIN1, P2RY1, PCDH1, PDK4, PEAR1, PHLDA1, PIK3R3, PLD1, PLIN3, PLK2, POF1B, PPL, PPP1R1C, PPP2R2A, PPP2R5A, PRDM1, PRDM8, PRKD1, PRR16, PTGER4, PTGS2, PTPN6, PXN, PYGB, QPCT, RAB32, RASD1, RBMS1, RHOD, RIN2, RNF19B, RNF223, RPS6KA1, RRAS, RTN4, S100A10, S100A2, SAMD5, SATB1, SDCBP2, SEMA3C, SEMA3D, SEMA6B, SEMA6D, SERHL2, SERINC5, SESN1, SGPP1, SH3BP4, SH3TC1, SIK1, SIPA1L2, SLC45A4, SLC5A8, SLC9D1, SLFN5, SLITRK6, SMAD1, SMOC1, SMOX, SOS2, SPAG1, SPATA18, SPATA6, SPRED2, SPRY1, SPRY2, SQSTM1, ST3GAL1, STAP2, STK17A, STK40, STMN4, SUCO, SULT2B1, SYNC, THSD4, TINAGL1, TLE1, TLE4, TLL1, TM4SF1, TMC7, TMEM125, TMEM45B, TMSB4X, TRIB1, TSLP, TSPAN33, TSPAN5, UGT2B15, USP54, VASP, VAV3, VCAN, VPS37B, WDR1, WDR44, YPEL5, ZNF385A, ZNF629, ZPLD1

Column: NIHMS1756310-supplement-Supplementary_Table_S2.xlsx-Sheet1-Unnamed_1
Caption: Lentiviral vectors of control shRNA and shCSN5 were purchased from MilliporeSigma (**Table S2**)
Genes (52): ANLN, AR, ARHGDIA, ATP6AP1, BAX, BIRC5, BTG2, CCNA2, CDC20, CDH2, CENPE, CENPF, COPS5, CUL1, CUL2, CUL3, CUL4A, DHFR, DTL, DUSP6, FAS, FBXO22, FDXR, FKBP5, FOXM1, GADD45A, GAPDH, GPI, GPR87, HK2, HNRNPAB, HNRNPH1, HNRNPR, IGFBP5, KIF20A, LDHA, LSM5, MLLT11, MYC, NCAPG2, NDC80, NDUFB6, NUF2, PGK1, PLK1, RAD51, SKP2, SNAI2, TCEAL1, TOP2A, TTK, UNG
